Source: Rummagene, which extracts columns of genes from supplementary tables. Genes are given as human symbols even where the study used another organism, and not in the table's order.

Genes (7): BEST1 CTNNB1 FZD4 KIF11 LRP5 NDP TSPAN12
Column: main.nxml-Table_1-Gene

Paper: PMC12127653
